Paper: PMC8180517
Gene lists read by software from the paper's tables and supplementary files (Rummagene). Names were converted to human gene symbols, whatever the organism studied; row order is not kept.

Column: 41398_2021_1362_MOESM1_ESM.docx-0-Gene; 41398_2021_Article_1362.nxml--Genes
Caption: PRS were generated using the PRSice program**1**  Supplementary table 1. Variants of of AD risk genes included in analysis
Genes (19): ABCA7, SORL1, INPP5D, NME8, PTK2B, MS4A6A, BIN1, PICALM, CD33, CD2AP, ZCWPW1, CELF1, CASS4, SLC24A4, MEF2C, EPHA1, FERMT2, CR1, CLU

Column: 41398_2021_Article_1362.nxml--Gene_minimum_Pvalue_SNPs
Caption: genes. ABCA7 had a differential association with more than half of the DG lipids (**5**)  Overlap of lipids with significant association with SNPs and PRS scoresCLUSORL1CASS4MS4A6ACELF1FERMT2CR1INPP5DCD2APABCA7NME8BIN1ZCWPW1
Genes (13): CLU, BIN1, FERMT2, ABCA7, ZCWPW1, SORL1, CELF1, MS4A6A, NME8, CR1, CASS4, INPP5D, CD2AP
